Paper: PMC11829514 (part 3 of 4)
Source: Rummagene, which extracts columns of genes from supplementary tables. Genes are given as human symbols even where the study used another organism, and not in the table's order.

Column: 13195_2025_1694_MOESM1_ESM.xlsx-Table_S3-Unnamed_20; 13195_2025_1694_MOESM1_ESM.xlsx-Table_S5-Unnamed_33
Genes (495): SRC ZNF234 ZNF470 ZNF714 ZNF79 ZNF2 AKT1 ZNF205 ZNF419 ZNF107 ZNF248 PIK3CD ZNF124 ZNF14 EIF2B1 CGAS ZNF334 SRSF2 ZNF436 ZNF829 RHEB ZNF623 ZNF404 ZNF257 MYD88 ZNF613 ZNF141 ZNF785 C3 IFNA1 IFNA10 IKBKG ZNF212 ZNF431 PIK3CA ZNF620 PILRA IFNGR1 AKT2 ZNF768 ZNF398 HLA-DPA1 ZNF554 ZNF737 SOCS3 ZNF616 ZNF746 ITGB3 ZNF222 ZNF765 PML HLA-G ZNF727 ZNF180 IRAK1 ZNF615 ZNF674 DAXX IL1B ZNF155 ZNF805 RNASEL ZNF136 TLR9 ZNF250 ZNF490 POU2F2 ZNF527 ZNF875 ZNF324B ZNF311 ZNF563 SRSF4 ZNF7 ZNF223 ZNF473 ZFP69 ZNF441 ZFP69B CD74 PIK3R3 IFNA14 ZNF37A FAS ZNF641 ZNF132 EIF2B2 ZNF549 ZNF888 ZNF735 ZNF879 CFP IFNA8 ZNF649 IFNA17 ZNF461 ZNF705D ZNF718 PPP1CC ZNF77 PPP1CA ZNF454 ZNF729 ZNF766 ZNF675 CASP8 STING1 HLA-DMB ZFP1 ZNF610 ZNF790 ZNF160 CARD9 JAK1 ZNF114 ZNF547 BCL2 ZNF442 ZNF606 ZNF573 ZNF99 ZNF182 ZNF426 ZNF169 BAX NFKB1 HLA-DQB1 ZNF133 ZNF417 IFNG ZNF679 ZFP28 EIF2AK1 ZNF267 HCFC1 IFNA4 ZNF486 NXF2 ZNF200 ZNF850 SRSF5 ZNF93 ZNF841 ZNF548 ZNF662 ZNF20 ZNF559 ZNF671 ZNF556 ZNF337 SRPK1 IFNAR2 ZNF275 ZNF283 ZNF154 ZNF566 APAF1 OAS2 ZNF823 ZNF570 ZNF777 ZNF430 TAPBP IFNA2 ZNF597 ZNF569 ZNF383 ZNF716 ZNF677 IRF9 ZNF492 TICAM1 CALR ZNF268 ZNF568 HLA-DRB4 SRSF7 ZNF705A ZNF519 ZNF253 PILRB ZNF506 PIK3CB CASP9 ZNF561 ZNF595 ZNF235 ZNF589 SP100 ZNF354C ZNF484 ZNF211 ZNF8 ZNF331 ZNF429 ZNF701 ZNF782 ZNF285 BCL2L1 EIF2AK2 TRAF2 IL12A NFKBIA SYK ZNF596 IL12B STAT1 ZNF415 SRSF6 ZNF528 FADD IFNA7 ZNF214 ZNF786 ZNF783 AKT3 ZNF320 ZNF25 ZNF256 NECTIN1 ZNF112 ZNF90 ZNF84 ZNF555 ZNF791 ZNF443 ZNF460 ZNF605 ZNF736 ZNF416 ZNF530 ZNF177 ZNF583 ZNF282 ZNF98 HLA-DRB1 IFNB1 ZNF333 ZNF33A ZNF546 ZNF676 ZNF564 ZFP30 ZIM3 TNF IKBKE ZNF221 PIK3R2 HLA-E ZNF846 ZSCAN32 ZNF689 ZNF582 IFNA16 ZNF534 ZNF229 ZNF571 ZNF273 IRF7 ZNF544 ZNF382 ZNF10 ZNF814 ZNF763 ZNF778 HLA-C ZNF26 ZFP92 ZNF347 ZNF41 IFIH1 ZNF578 IL6 RBAK IFNA21 TLR2 IFNA13 ZNF721 EIF2AK3 ZNF669 ZNF761 MTOR ZNF764 HLA-B NECTIN2 ZNF813 ZNF799 TP53 ZNF688 TRAF6 ZNF726 ZNF773 ZNF713 BAD ZNF226 ZNF350 ZNF471 ZNF433 NXF1 ZNF175 SRSF9 TRAF3 ZNF432 ZNF587 TAB1 ZNF479 ZNF792 ZNF709 JAK2 ITGA5 B2M ZNF304 ZNF559-ZNF177 EIF2B5 ZNF614 TAB2 ZNF343 ZNF189 ZNF230 ZNF316 STAT2 BIRC3 ZNF286A ZFP37 HLA-DRB3 ZNF793 TNFRSF14 POU2F3 LTA HLA-DRA CHUK ZNF91 ZNF860 RIGI EIF2B4 BAK1 TNFRSF1A TAP1 IFNA5 ZNF12 PTPN11 IFNAR1 TRADD HCFC2 ZNF300 ZNF878 IRAK4 NXF3 ZNF780B ZNF630 ZNF700 TSC1 ZNF208 ZNF708 HLA-DOA ZFP57 ZNF83 TBK1 IKBKB ZFP14 ZNF354B ZNF557 ZNF780A HLA-A ZNF627 EIF4EBP1 CYCS ZNF772 ZNF44 ZNF808 ZNF34 ZNF836 BIRC2 IFNGR2 MAVS ZNF891 ZNF529 ZNF439 EIF2AK4 ZNF562 PIK3R1 ZNF140 ZNF600 ZNF551 TYK2 HLA-DRB5 NXF2B ZNF658 ZNF480 ZNF585B ZNF682 TSC2 CCL5 ZNF577 ZNF584 ZNF302 ZNF181 TRAF5 TAP2 EIF2S1 ZNF699 ZNF23 POU2F1 ALYREF ZNF135 ZNF157 ZNF284 ZNF717 ZNF514 ZNF749 ZNF680 ZNF19 ZNF550 IFNA6 ZNF730 ZNF670 ZNF816 ZNF510 ZNF354A ZNF540 ZNF517 ZNF845 OAS3 ZNF324 ZFP82 SRSF1 ZNF420 ZNF233 TNFSF14 RELA ZNF468 ZNF81 PPP1CB ZNF585A ZNF543 ZNF227 ZNF45 HLA-DQA2 HLA-F ZNF560 ZNF225 ZNF853 ZNF184 ZNF565 ZNF707 EIF2B3 PDIA3 CASP3 OAS1 ZNF43 ZNF558 ZNF30 FASLG ZNF552 ZFP90 HLA-DQA1 ZNF567 ZNF599 ZNF3 HLA-DOB ZNF251 SRSF3 ZNF17 SRSF8 ZNF665 ZNF440 MAP3K7 ZNF418 ZNF621 BST2 ZNF607 ZNF425 ZNF57 CCL2 ZNF624 ZNF317 ZNF684 ZNF195 HLA-DPB1 C5 ZNF33B ZIK1 ZNF667 ZNF85 ZNF619 TLR3 ZNF611 ZNF74 ZNF254 ZNF101 ZNF100 HLA-DMA IRF3 ZNF224 BID

Column: 13195_2025_1694_MOESM1_ESM.xlsx-Table_S3-Unnamed_21; 13195_2025_1694_MOESM1_ESM.xlsx-Table_S5-Unnamed_34
Genes (87): C1QB C1S CLTC C7 CFB C6 C8G C8B F10 CFD KLKB1 CR2 SERPINE1 CD59 C4B CFHR2 F2RL2 SERPINA5 SERPIND1 C2 PLAUR F7 PLG C1R FGG CFHR5 BDKRB1 SERPINB2 MBL2 F13B ITGAM ITGB2 VWF F9 F2 PROCR C4BPB F8 KNG1 CLU F13A1 SERPINC1 F2R C9 C5AR1 MASP2 SERPINA1 F5 LMAN1 F2RL3 SERPING1 MASP1 PLAU F3 BDKRB2 C3 CFHR4 C5 C4BPA C4A C8A C1QA CD55 CFHR1 C3AR1 PROC A2M CFHR3 PROS1 TFPI CR1 CD46 SERPINF2 CFI CFH CPB2 FGA F11 ITGAX VTN FGB F12 C1QC CR1L PLAT THBD VSIG4

Column: 13195_2025_1694_MOESM1_ESM.xlsx-Table_S3-Unnamed_22; 13195_2025_1694_MOESM1_ESM.xlsx-Table_S5-Unnamed_35
Genes (141): ACTG1 ABI2 PTPRC ARPC2 WASF3 JMJD7-PLA2G4B VASP ARPC1B PIK3R3 MAPK1 PIP5K1C ACTR3C PRKCD PLA2G4D SPHK1 PLD2 NCF1 ABI1 ASAP2 PLA2G4A MYH9 ASAP3 WIPF2 ARPC5 LIMK1 PRKCA MYO1C ITPR1 PLCG1 AMPH PIK3CA GAB2 RPS6KB2 PLPP1 RAC2 CD3G RAC1 GSN PLD3 WASF1 ASAP1 CRK PRKCG DNM2 MAP2K1 PRKCB WIPF3 ELMO2 CYFIP2 PAK1 NCKAP1 WASF2 PIP5K1A PLA2G4F PLA2G4C CDC42 ITPR3 FCGR3B GRB2 PIK3CB PLPP5 ARF6 PLD4 ACTR3 PLCG2 WIPF1 ABL1 NCKIPSD MYO10 HCK RPS6KB1 YES1 ITPR2 CD247 FCGR1A VAV2 PLPP4 PIK3R1 PLD1 BTK BAIAP2 MARCKSL1 ARPC3 SPHK2 ARPC5L FYN HSP90AB1 AKT3 NF2 DOCK1 PLA2G4E PRKCE MAPK3 PIK3R2 FGR SYK PLA2G6 VAV1 FCGR2B AKT2 MYH2 SCIN CFL1 BIN1 PLA2G4B PLPP2 PIP5K1B ARPC1A FCGR2A INPP5D IGH CYFIP1 LYN BRK1 WAS ARPC4 PLPP3 NCKAP1L HSP90AA1 INPPL1 ELMO1 AKT1 VAV3 MARCKS MYO9B FCGR3A NCK1 CFL2 WASL LIMK2 ACTB MYO5A PTK2 ACTR3B LAT CRKL RAF1 SRC ACTR2 AHCYL1 PIK3CD

Column: 13195_2025_1694_MOESM1_ESM.xlsx-Table_S3-Unnamed_23; 13195_2025_1694_MOESM1_ESM.xlsx-Table_S5-Unnamed_36
Genes (60): STAR PLCB2 CALML5 ENPEP CALML3 ACE LNPEP ATF4 ATF2 ATF6B CTSA CALML6 CAMK2B ATF1 KLK1 CYP11B2 CAMK1D CYP11A1 THOP1 ITPR1 CREB3L2 CREB3L1 CAMK1 GNAQ ITPR2 CAMK2A CMA1 CREB5 HSD3B2 MME PREP REN ITPR3 CYP21A2 HSD3B1 CREB3L3 CREB1 CALML4 MAS1 CAMK4 AGT NLN PRCP ANPEP CAMK2D CAMK1G CALM2 AGTR1 KLK2 CAMK2G AGTR2 CALM1 CTSG ATP6AP2 MRGPRD ACE2 CALM3 CPA3 CREB3L4 CREB3

Column: 13195_2025_1694_MOESM1_ESM.xlsx-Table_S3-Unnamed_24; 13195_2025_1694_MOESM1_ESM.xlsx-Table_S5-Unnamed_37
Genes (48): CD28 CD80 ITGB7 ICOS HLA-DRB4 HLA-DQA2 ITGA4 HLA-DPA1 IL10 HLA-DMA CCL28 IL5 HLA-DRB3 TNFSF13 HLA-DQB1 HLA-DPB1 IL15 CD40 MAP3K14 AICDA HLA-DRB1 TNFRSF17 TNFRSF13C HLA-DRB5 HLA-DQA1 MADCAM1 TGFB1 HLA-DOA CCR9 TNFRSF13B HLA-DRA HLA-DOB HLA-DMB CXCR4 TNFSF13B LTBR PIGR CXCL12 CCR10 CD86 IL4 IGH IL6 CD40LG IL2 IL15RA ICOSLG CCL25

Column: 13195_2025_1694_MOESM1_ESM.xlsx-Table_S3-Unnamed_25; 13195_2025_1694_MOESM1_ESM.xlsx-Table_S5-Unnamed_38
Genes (53): IL5 IL4 HLA-DRB5 HLA-DPB1 HLA-DQA1 IFNA17 TSHR FAS HLA-DOA IFNA13 HLA-DRA HLA-G HLA-DPA1 IFNA14 IFNA21 IFNA7 HLA-DRB4 IFNA6 HLA-DQA2 HLA-A IL2 CTLA4 CD28 HLA-DMA CD86 IFNA5 CD40LG IFNA4 HLA-DQB1 TPO CD40 HLA-C IGH TSHB IFNA1 IL10 GZMB TG IFNA16 CGA HLA-DRB3 HLA-DOB HLA-B FASLG HLA-DMB HLA-F CD80 IFNA8 HLA-DRB1 IFNA2 IFNA10 PRF1 HLA-E

Column: 13195_2025_1694_MOESM1_ESM.xlsx-Table_S4-Unnamed_1; 13195_2025_1694_MOESM1_ESM.xlsx-Table_S5-Unnamed_40
Genes (132): HSPA1A SRSF8 DDX46 PRPF38A LOC102724594 WBP11 SF3B1 U2AF2 PRPF19 PRPF3 SNW1 SNRNP200 CDC5L LSM5 ISY1 SNRPE SART1 SF3B3 DDX42 SF3A3 SNRPF PRPF8 SF3B2 DDX5 PRPF38B TCERG1 NCBP2 SF3A2 ACIN1 PQBP1 SNRPA1 SNU13 CTNNBL1 CCDC12 FUS CWC15 RBM22 LSM4 LSM7 HNRNPM EIF4A3 SRSF10 SNRPB HNRNPU SNRPC SNRPD2 PHF5A HSPA2 PPIE RBMX PCBP1 DHX15 HNRNPA1L2 USP39 SLU7 DHX16 HNRNPK MAGOHB LSM6 XAB2 LSM2 HSPA6 MAGOH PPIH SNRPD3 SRSF6 PRPF4 THOC3 ALYREF SNRNP27 BUD31 HSPA8 BCAS2 SRSF3 PLRG1 SNRPD1 RP9 THOC1 SNRNP40 PRPF31 SRSF5 SYF2 LSM8 SF3B4 U2SURP SF3A1 SNRPB2 SNRNP70 THOC2 NCBP2L HSPA1L PUF60 SRSF2 HNRNPC TRA2A U2AF1L4 HNRNPA3 SF3B5 ISY1-RAB43 ZMAT2 DHX8 CDC40 RBM25 SRSF4 SF3B6 NCBP1 EFTUD2 HNRNPA1 AQR SRSF1 DDX23 TRA2B PRPF40A DDX39B LSM3 RBM17 DHX38 PRPF40B SMNDC1 SNRPA PRPF6 SRSF9 CHERP SNRPG HSPA1B CRNKL1 PPIL1 SRSF7 U2AF1 PRPF18 TXNL4A RBM8A

Column: 13195_2025_1694_MOESM1_ESM.xlsx-Table_S4-Unnamed_2; 13195_2025_1694_MOESM1_ESM.xlsx-Table_S5-Unnamed_41
Genes (81): FOXO3 BECN1 GABARAPL1 RELA RRAS RHOT1 CITED2 SP1 ULK1 OPTN TOMM7 TP53 PINK1 MFN1 MAP1LC3B RAB7A AMBRA1 CSNK2A3 ATG5 NRAS GABARAP BCL2L13 RRAS2 TOMM22 SRC HRAS BECN2 MITF GABARAPL2 VDAC1 NBR1 MAP1LC3C CSNK2A2 RPS27A USP30 MTERF3 PRKN BNIP3L ATG9A MFN2 EIF2AK3 TOMM20 FUNDC1 MAP1LC3A USP8 MAPK9 TBK1 JUN BCL2L1 RHOT2 PGAM5 UBA52 MRAS SQSTM1 MAPK10 TFE3 CSNK2A1 UBC RAB7B KRAS TBC1D17 E2F1 ATG12 TBC1D15 TOMM5 TAX1BP1 MAPK8 CSNK2B BNIP3 CALCOCO2 FIS1 HIF1A ATF4 UBB TOMM40 USP15 TOMM70 ATG9B TOMM6 TFEB MAP1LC3B2

Column: 13195_2025_1694_MOESM1_ESM.xlsx-Table_S4-Unnamed_3; 13195_2025_1694_MOESM1_ESM.xlsx-Table_S5-Unnamed_42
Genes (135): RPS15 RPS24 RPSA RPL36AL UBA52 RPL36A-HNRNPH2 RPL26L1 RPL15 RPL13 RPS3A MRPL2 MRPS6 RPL24 RPL32 MRPL19 RPL14 RPL5 RPL37A RPS13 RPL30 MRPL22 MRPL20 RPS27A MRPL35 MRPL28 RPS10 RPL4 RPS29 RPS9 MRPL10 RPS3 RPL7A MRPS21 RPS5 RPL37 RPL23A RPS27 MRPL27 RPL9 RPL29 RPL38 MRPL4 RPL3L RPL11 RPS2 RPL27 RPL31 MRPS9 MRPL18 RPS15A RPL10L RPL34 RPL10 RPS19 RPS18 RPL41 MRPL9 RPL28 RPL27A RPS10-NUDT3 MRPL32 RPL21 RPS23 MRPL13 RPS7 RPLP0 RPS16 RPS12 MRPS11 MRPL24 RPL35 MRPS7 MRPL15 RPL35A RPL36A NR4A2 MRPL33 MRPL16 MRPS15 RPLP1 MRPL23 RPL36 MRPS14 RPS14 RPL23 MRPL34 MRPS12 MRPL3 RPS11 RPS17 RPL22 RPS4Y2 MRPL12 RPS8 RPS21 RPL7 RPL18 RPS27L MRPS17 RSL24D1 RPS20 RPS4X RPL3 MRPL30 MRPS18C RPS25 MRPL11 RPS4Y1 MRPS5 MRPS16 RPS26 MRPL17 MRPS2 RPL19 RPL39 MRPL1 RPS6 RPL18A RPLP2 MRPL36 RPL13A RPL26 RPL17 RPL8 MRPL21 MRPS10 MRPL14 MRPS18A RPL17-C18orf32 RPL12 FAU RPL10A RPS28 RPL6 RPL22L1

Column: 13195_2025_1694_MOESM1_ESM.xlsx-Table_S4-Unnamed_5; 13195_2025_1694_MOESM1_ESM.xlsx-Table_S5-Unnamed_43
Genes (139): AKT1 PRKACB ADCY6 RYR2 ADCY8 ADCY1 PDE3B CDH1 JAG1 GNA13 GNB1 NOTCH3 PRKACG AKT3 RYR3 CALM1 GNG7 MRAS PLIN1 MAP2K2 APLNR PIK3R6 PLCB4 MAP2K1 GNGT2 NOS3 CALML3 BECN1 PRKAA1 MTOR ADCY3 CALML5 NRAS PRKAG1 MAP1LC3C RRAS UCP1 LIPE PRKACA CAMK4 RYR1 SPP1 SLC8A1 GNAI3 NRF1 ACTA2 ITPR3 HDAC5 SLC8A3 RPS6KB2 PLCB1 SLC8A2 MYLK4 SMAD4 GNAI2 ADCY4 APLN MYL4 CCN2 ADCY2 BORCS8-MEF2B PLCB3 ITPR1 SPHK2 RRAS2 PRKAB2 GNAI1 ADCY7 MYL2 GNAQ PRKAG3 MYLK GNGT1 MAP1LC3B PIK3R4 PLCB2 MYL3 MAP1LC3B2 MEF2C PLAT SERPINE1 NOS1 CCND1 BECN2 GNG2 PPARGC1A GNG12 GNG13 CALM3 PRKAG2 ADCY10 KRAS MEF2B RPS6KB1 GNG11 ADCY9 GNG3 EGR1 GNB2 GNG8 MEF2A GNG4 ADCY5 KLF2 PIK3CG RPS6 CALM2 CALML4 GNB5 AKT2 GNB4 RAF1 PIK3C3 HRAS MYLK2 AGTR1 CALML6 ITPR2 PRKCE TFAM APELA PRKAA2 GNG10 MAPK1 GNB3 PIK3R5 HDAC4 MYLK3 MEF2D SLC9A1 SMAD3 MAP1LC3A SPHK1 TGFBR1 MAPK3 SMAD2 NOS2 PRKAB1 GNG5

Column: 13195_2025_1694_MOESM1_ESM.xlsx-Table_S4-Unnamed_6; 13195_2025_1694_MOESM1_ESM.xlsx-Table_S5-Unnamed_44
Genes (158): BMI1 MAP2K1 INHBB AKT1 ACVR1 ONECUT1 FZD8 BMPR2 NRAS RIF1 FZD1 EPHA1 MAPK11 WNT9B POU5F1B AXIN1 WNT10A ACVR2B HOXD1 CTNNB1 ID4 MAPK12 MYC JAK3 TBX3 IGF1R WNT8B FGFR2 MAPK3 WNT11 AXIN2 KRAS WNT9A AKT3 FOXP1 GSK3B POU5F1 ID1 JAK2 FZD5 OTX1 IGF1 MAPK13 RAF1 INHBA ACVR2A IL6ST FZD10 BMPR1A REST SKIL DLX5 PCGF2 SMAD5 LHX5 SMAD9 WNT8A DVL1 FOXD3 JARID2 ISL1 PIK3CA WNT7A SALL1 AKT2 WNT2 PIK3R3 FZD9 PIK3CB ZSCAN10 TCF7 ZFHX3 WNT5A PIK3R1 HRAS FZD2 FGF2 LEFTY1 HAND1 WNT3 SETDB1 PRDM14 MAPK14 EPAS1 WNT4 STAT3 PCGF5 DPPA4 FZD4 NR5A1 TCF3 NEUROG1 FZD3 INHBE WNT3A SMAD4 FGFR1 FGFR3 NR6A1 LIF PCGF1 PBX1 MEIS1 BMPR1B KLF4 SMAD1 WNT1 SMAD3 DVL2 SALL4 JAK1 DUSP9 PAX6 PCGF6 APC FGFR4 ID2 BMP4 ESRRB HESX1 ID3 SOX2 APC2 NANOGP8 PIK3CD ZIC3 PCGF3 WNT6 ESX1 COMMD3-BMI1 DVL3 MAPK1 HIF3A SMAD2 ACVR1C LIN28A WNT10B NANOG HOXA1 NODAL GRB2 FZD7 MAP2K2 WNT2B CRIPTO MYF5 FZD6 KAT6A LEFTY2 WNT5B WNT7B INHBC LIFR ACVR1B PIK3R2 WNT16 SMARCAD1 HOXB1

Column: 13195_2025_1694_MOESM1_ESM.xlsx-Table_S4-Unnamed_7; 13195_2025_1694_MOESM1_ESM.xlsx-Table_S5-Unnamed_45
Genes (108): CREB3L3 PIK3R1 PCK1 MAPK8 TNF RELA PPP1CC PPP1CB PPARGC1B TRIB3 IRS2 CREB3 PRKCZ MAPK10 SREBF1 CPT1B PIK3R3 TBC1D4 SLC27A1 SOCS3 PPP1R3B PTPA PYGL GSK3B RPS6KA1 PRKAA1 CREB5 PPP1R3E PRKAB2 PRKCE CREB3L4 PDPK1 GFPT1 PPP1R3A NR1H2 PTPN1 SLC27A6 CREB3L2 G6PC3 PTPRF MLXIP MLXIPL CRTC2 STAT3 MLX SLC27A5 CD36 PRKAG2 RPS6KB2 IKBKB PRKAB1 MTOR PPP1R3C RPS6KB1 GFPT2 CREB1 NOS3 PPARGC1A GYS2 RPS6KA3 SLC27A2 PTEN INS PPP1R3D INSR PRKCD NR1H3 CPT1A PIK3R2 OGA SLC27A4 G6PC2 SLC2A1 CREB3L1 PIK3CB SLC2A2 AKT3 AKT1 PIK3CA PPARA PPP1CA RPS6KA2 TNFRSF1A GYS1 MAPK9 FOXO1 SLC27A3 AKT2 AGT PYGB OGT PYGM PRKCQ IL6 G6PC1 PTPN11 ACACB PRKCB PCK2 NFKB1 IRS1 PIK3CD PRKAG3 PRKAA2 SLC2A4 NFKBIA PRKAG1 RPS6KA6

Column: 13195_2025_1694_MOESM1_ESM.xlsx-Table_S4-Unnamed_8; 13195_2025_1694_MOESM1_ESM.xlsx-Table_S5-Unnamed_46
Genes (186): IFNA10 DEFA1B BRCC3 IFNA17 DEFB4A NOD2 IFNA16 RBCK1 IFI16 DEFA4 IFNAR2 ATG12 BIRC3 TBK1 PKN2 TRPM2 ITPR3 MYD88 CASP12 NLRP12 RIPK2 ERBIN MAP3K7 CARD16 CASP5 CHUK ITPR1 VDAC3 ANTXR1 TP53BP1 GBP7 TRPV2 PLCB4 PYDC5 GABARAPL1 CCL2 TXNIP ATG5 GBP2 IFNA1 CTSB PRKCD TNFAIP3 RELA IFNB1 TICAM1 IFNAR1 CASP4 CXCL2 DEFB103B CARD18 MAPK12 IRF7 XIAP IFNA21 NFKBIB VDAC2 IRAK4 STAT1 JAK1 RIPK3 GBP4 ANTXR2 HSP90AA1 RNF31 RHOA IFNA7 MFN2 OAS3 BCL2L1 YWHAE NAIP TAB1 MCU MAP1LC3B NLRC4 TRAF3 PSTPIP1 IL18 PLCB3 CASP1 STING1 DEFA5 IL6 CCL5 IFNA4 DEFA1 SHARPIN IFNA6 IFNA5 PYDC2 TRIP6 MAPK14 ATG16L1 MAPK9 CARD9 P2RX7 SUGT1 GSDMD BCL2 CASR CYBB BIRC2 IRF9 IKBKE EPHB2 MAPK10 MFN1 STAT2 PANX1 AIM2 FADD NFKBIA DEFA6 GABARAP DNM1L CXCL1 IFNA14 TXN MAPK1 CD40 PLCB1 NLRP3 NAMPT TAB3 IL1B NEK7 PKN1 GBP3 MAP1LC3B2 IFNA2 MAPK11 OAS2 DEFA3 NLRP6 TAB2 GBP1 GBP5 NOD1 RNASEL TRAF6 OAS1 GPRC6A CXCL3 RIPK1 IFNA13 CAMP MAVS TRPM7 NLRP7 TRAF5 MAP1LC3C JUN CARD6 CARD8 ITPR2 TYK2 IFNA8 DHX33 CASP8 TRAF2 MAPK8 IRF3 TNF TANK PYCARD PLCB2 PYDC1 MAPK13 CXCL8 VDAC1 TXN2 TLR4 MEFV DEFB4B DEFB103A HSP90AB1 IKBKG MAPK3 NLRX1 NLRP1 GABARAPL2 MAP1LC3A CYBA NFKB1 IKBKB

Column: 13195_2025_1694_MOESM1_ESM.xlsx-Table_S4-Unnamed_9; 13195_2025_1694_MOESM1_ESM.xlsx-Table_S5-Unnamed_47
Genes (222): N4BP1 MAPK13 RPS6KA5 PLCG2 BIRC3 SFTPA1 IFNA1 TLR8 LY96 PELI3 TIRAP IFNA16 IFNAR1 MAPKAPK3 TAB3 TAB1 CCL3 UBE2D1 IFNA13 ELK1 MAPK9 LY86 ATF1 TICAM2 CD180 TLR1 IFNB1 PIK3CB VRK3 SOCS1 PPP2CB IKBKG SFTPD UBC DUSP4 MAP3K8 TLR3 DUSP7 FGB RPS27A TLR2 IFNA10 RIPK2 AKT2 DNM2 S100A12 TNF S100A9 CASP8 FBXW11 HMGB1 TLR5 ECSIT CTSV CCL4L1 PPP2R1A TLR10 UBE2D2 UBE2N BIRC2 SKP1 PIK3R2 PEDS1-UBE2V1 TRAF2 CD36 MEF2C MAP3K7 RIPK1 MAPK3 IKBKB SARM1 MAP2K3 CCL4L2 HSP90B1 IFNA6 NKIRAS2 NFKB1 IFNA17 MYD88 JUN IRAK1 FOS LGMN MEF2A UBB PPP2R5D SPP1 ATF2 TIFA ITGB2 MAP2K7 AGER IFNA14 CXCL11 IL1B TRAF6 MAPK14 NFKBIB BTK CXCL10 IL12B IFNA21 TLR7 CREB1 CCL4 IL12A DUSP6 IFNA2 S100A1 IKBIP DUSP3 ALPK1 PIK3CA LBP MAPKAPK2 IFNA5 IRAK4 SAA1 ITGAM MAP2K2 CHUK CCL3L1 BPI MAPK8 TMED7-TICAM2 RPS6KA1 PPP2CA BTRC FGA CTSB USP14 TRAF3 TNIP2 IFNAR2 CD80 CTSS CD40 MAPK12 APP IKBKE SFTPA2 TLR9 IRAK2 RBSN CXCL8 PTPN11 NOD2 PIK3CD PIK3R1 AKT1 TOLLIP IRAK3 UBE2D3 CTSL LRRC14 CD86 MAP2K4 AKT3 PIK3CG NOD1 NFKB2 FGG UBA52 STAT1 CD14 PTPN4 PIK3R4 DNM1 TAB2 IRF7 TANK CCL5 TLR6 UBE2V1 NKIRAS1 PELI2 IFNA8 DNM3 USP18 NLRC5 SIGIRR RPS6KA2 UNC93B1 PIK3R5 EEA1 MAPK11 MAP2K6 MAPK10 IRF5 S100A8 APOB MAP3K1 RELA S100B GSDME RPS6KA3 CNPY3 IFNA7 TBK1 CTSK RIPK3 CCL3L3 TLR4 CUL1 NFKBIA NLRX1 PPP2R1B TICAM1 PIK3R3 IFNA4 CXCL9 MAPK1 MAPK7 PELI1 GSDMD MAP2K1 IRF3 TP53 IL6 FADD PIK3C3 RAC1

Column: 13195_2025_1694_MOESM1_ESM.xlsx-Table_S4-Unnamed_10; 13195_2025_1694_MOESM1_ESM.xlsx-Table_S5-Unnamed_48
Genes (132): AP3S2 ABCB9 NPC2 ATP6V0A2 AP1G2 SLC11A1 CTSE PSAP DMXL1 ENTPD4 ATP6V0C TPP1 ATP6V0B CLTB GM2A CTSG AP1B1 HYAL3 FUCA1 NAGLU SPAM1 ACP2 ABCA2 ARSG NAPSA MCOLN1 HYAL2 LGMN AP3B2 CTSZ SORT1 CD68 GLB1 SUMF1 LAPTM4B GNPTG LIPA NPC1 CLN3 AGA LAMP2 NEU1 PPT1 SLC11A2 SMPD1 LAPTM5 GNPTAB LAMP3 SLC17A5 CLTA AP1M1 HYAL1 GUSB NCOA7 HEXA ATP6V1H IDS HYAL4 FUCA2 HEXB AP4B1 IGF2R ARSB DNASE2 CD164 PSAPL1 AP3M1 CLN5 NAGPA GGA3 CTNS GALC CTSO AP3M2 AP3D1 ASAH1 NAGA CTSB CTSH CTSK GNS CLTCL1 LAMP1 AP1S1 AP3B1 ATP6V0A1 ACP5 CTSA GALNS MAN2B1 ATP6V0D1 CLTC LAPTM4A CTSF PLA2G15 SCARB2 DMXL2 CTSC ATP6V0A4 IDUA TCIRG1 DNASE2B M6PR MFSD8 WDR7 LITAF CTSS AP4M1 CTSL AP4E1 AP1M2 AP1G1 ATP6V0D2 GBA1 PPT2 CTSW GAA AP1S2 AP1S3 MANBA HGSNAT CD63 GLA ARSA GGA1 ATP6AP1 AP4S1 GGA2 CTSD AP3S1 SGSH CTSV

Column: 13195_2025_1694_MOESM1_ESM.xlsx-Table_S4-Unnamed_11; 13195_2025_1694_MOESM1_ESM.xlsx-Table_S5-Unnamed_49
Genes (246): UBB CHMP6 VCP IRS2 PIK3CD ERN1 ATG12 PCNT PEX5 RRAS2 RNF103-CHMP3 LAMP2 MAP1LC3C CHMP2B VPS28 EIF2S1 DAPK3 DYNC1LI2 TOMM22 RRAGD BECN1 NRAS EIF2AK4 SMCR8 CSNK2A2 C9orf72 CHMP2A MFN1 MTOR VPS37D CHMP7 GFAP AKT1S1 TUBA4A MTERF3 RPS27A HSP90AB1 ATG16L2 PRKCQ PRKAA1 IGF1R RRAGB DYNC1I1 RAB7B VPS37C PRKACA UBE2V1 CHMP3 CTSB DYNLL1 ATG4B AMBRA1 ATG7 EIF2AK3 TUBB8 ATM TUBB3 ATG4C WDR45B TP53INP2 ATG9A ATG3 RPS6KB2 RAF1 GABARAPL2 FUNDC1 ATG4D PIK3CA HDAC6 MAP3K7 WDR41 RAB33B SQSTM1 RPS6KB1 ITPR1 RHEB DAPK1 SRC MTMR3 DEPTOR MAP2K1 RAB1A PPP2CA PRKAA2 BCL2L1 MRAS PRAP1 CFLAR MAP2K2 MVB12B TSG101 TUBA1A VPS37A DYNLL2 MAPK8 WIPI1 STK11 HBB PINK1 MAP1LC3B2 HSF1 PRKAB1 UBAP1 PRKAG1 MAPK10 MAPK3 CETN1 TUBA3D LAMTOR5 IGBP1 RB1CC1 LAMTOR2 SLC38A9 PRKAG2 CFTR ATG9B CSNK2A1 DDIT4 TBK1 RAB8A USP30 TOMM5 TUBB1 HSP90AA1 PGAM5 MFN2 SH3GLB1 GABARAPL1 HIF1A VPS37B TRAF6 DYNC1I2 TSC1 MAPK1 TUBA1C MVB12A INS UVRAG RRAGA ATG2A HSPA8 RAB7A ATG101 MAP1LC3B PLIN3 LAMTOR3 BECN2 AKT2 VAMP8 PRKN PRKCD PIK3R4 HMGB1 TUBA8 PPP2CB TUBAL3 BCL2 TANK MTMR4 PLIN2 UBA52 TUBA1B DYNC1LI1 UBC TOMM6 ATG13 TOMM40 RUBCN LAMTOR1 ATG10 ULK1 PTEN UBE2N ATG2B IFT88 MAP1LC3A TUBB6 RRAGC PRKAG3 TUBB4A TUBB4B ULK2 NRBF2 CTSL TOMM7 PEDS1-UBE2V1 CHMP4C WDR45 LAMTOR4 CAMKK2 VIM VMP1 MAPK9 AKT1 TUBA3E HRAS PIK3CB PIK3R3 PRKACG CTSD PRKACB CHMP4A ATG4A LAMP1 BNIP3 MTMR14 RPTOR EEF1A1 ATG16L1 KRAS PRKAB2 PIK3R1 ATG5 ZFYVE1 TUBB2B DYNC1H1 TUBA3C PDPK1 TOMM20 TOMM70 GABARAP TSC2 TUBB2A NBR1 STX17 PIK3C3 VDAC1 EPAS1 IRS4 PIK3R2 PARK7 WIPI2 RRAS CHMP4B IRS1 RNASE1 SNAP29 CSNK2B SUPT20H MLST8 ARL13B ATG14 RAB39B AKT3 BAD DAPK2

Column: 13195_2025_1694_MOESM1_ESM.xlsx-Table_S4-Unnamed_13; 13195_2025_1694_MOESM1_ESM.xlsx-Table_S5-Unnamed_50
Genes (393): BTC PRR5 TCL1A NR4A1 ITGB1 HBEGF CHRM2 NOS3 RPS6 PIK3R1 ITGA1 ATF2 TRAT1 EPGN MAP2K1 GNB5 EIF4E1B EIF4EBP1 IL6R PPP2R2D RPS6KB1 CREB5 NGFR FYN CCNE2 ITGA3 GYS2 ERBB2 CCND2 PPP2R3C LPAR6 PDGFRA FGF7 NRAS LPAR5 NTRK1 NGF CREB3L3 FGF10 EIF4E2 FOXO1 NTRK2 RPS6KB2 GNG4 VEGFB GSK3B CRTC2 TNN IFNB1 FGF12 BRCA1 ANGPT1 IFNA1 PPP2R3A LAMC1 FGFR4 COL6A3 GH1 IL2RG ERBB3 LAMA5 GNG2 CD80 ITGA8 FGF9 ATF4 IBSP HGF PRKAA2 IL4R EIF4B PRKAA1 FGFR3 ESR1 PKN3 MAGI2 COL9A2 NFKB1 MTOR GNB2 AREG SOS2 GH2 FGF11 RICTOR GNG8 CDK4 PRLR PCK1 MAPK3 COL6A1 MAGI1 OSM VTN FOXO3 MYB GSK3A COL1A1 CASP9 IRS1 STK11 PGF KRAS COL4A3 CREB3L1 PIK3R2 ITGB4 FGF17 OSMR EREG PRKCA TNXB CHAD G6PC1 PPP2CB FRS2 GNB4 FLT3LG SGK3 INS LAMB2 MTCP1 GNG11 TLR4 FGF13 GNG5 ITGA11 GAB2 STRN PDPK1 IFNA8 VEGFA CDKN1A IFNA5 PDGFRB GNG3 CCNE1 ITGA10 COL1A2 EPOR IFNAR1 FGF8 NRG3 MLST8 LAMB1 CD19 IKBKB IGF1 CCND3 PPP2R2C IL2RB PDGFD LAMC3 G6PC2 BAD RHOG ITGA2B FLT1 TLR2 VEGFC ITGA7 CSF1 EFNA3 RXRA DDIT4 RPTOR PIK3CA BDNF SPP1 PIK3CD IFNA7 SGK1 IFNA6 IGH ESR2 FASLG GNG7 LPAR4 PTK2 CSF1R CHUK HSP90B1 PPP2R2A THEM4 PIK3CB COL4A4 SOS1 FGF6 PPP2R2B RHEB FGF22 F2R VWF YWHAH NRG4 LCK PDGFA GNB1 CSH2 PIK3R5 PRL EIF4E GAB1 AKT1S1 COL6A6 MYC AKT2 LAMA3 ATF6B IFNA2 IL3RA BCL2L11 ICOS IFNA13 IL3 NTF3 GNG12 ITGB6 ANGPT2 MDM2 TP53 CSF3R ITGB7 IL2RA FGF5 CDK6 CREB3 FN1 ITGB5 GNGT2 MAPKAP1 FGF14 IL6 INSR KL CREB3L2 FGFR2 PPP2CA IFNA4 KIT IFNAR2 THBS4 COL4A2 ITGA9 PKN2 COL4A1 NRG2 COL4A5 FGF21 JAK3 YWHAB MAP2K2 CD86 SGK2 GNG13 IFNA14 RELA PPP2R5C IL7R IFNA21 SRC AKT3 PPP2R5D PPP2R5A CREB1 CD28 EPO TSC2 LAMA1 FGF18 CSF3 CCND1 ITGA5 ITGA6 COL2A1 IFNA10 LPAR2 FGF23 KLB C8orf44-SGK3 LPAR1 TNC EFNA4 FLT4 LAMA2 ITGAV FLT3 THBS2 EGFR AKT1 ITGB3 PDGFC COL6A5 LPAR3 RAF1 KDR COMP PPP2R1A IL4 TCL1B PTPN11 IRS2 HSP90AB1 TEK IKBKG JAK2 FGF1 NTF4 PCK2 GNG10 COL4A6 IGF2 PHLPP1 RELN GHR HRAS PPP2R5B LAMB3 ANGPT4 PPP2R1B VEGFD VAV1 ERBB4 G6PC3 RBL2 PPP2R3B COL9A3 MET LAMC2 PPP2R5E ITGB8 IFNA17 PIK3CG COL6A2 IL2 NRG1 YWHAE GNB3 PIK3AP1 FGF2 GYS1 COL9A1 LAMA4 RAC2 RAC1 EGF CREB3L4 YWHAQ CSH1 PIK3R6 PDGFB TSC1 PTEN FGF20 YWHAG CHRM1 PIK3R3 EFNA5 FGF3 HSP90AA1 THBS3 FGF16 FGF4 EFNA2 IFNA16 MCL1 PKN1 SYK BCL2L1 TNR LAMB4 JAK1 EFNA1 FOXO4 FGF19 FGFR1 BCL2 ITGA2 GNGT1 THBS1 IL7 CDK2 IGF1R PHLPP2 EPHA2 CDKN1B MAPK1 GRB2 TGFA YWHAZ CDC37 KITLG ITGA4

Column: 13195_2025_1694_MOESM1_ESM.xlsx-Table_S4-Unnamed_15; 13195_2025_1694_MOESM1_ESM.xlsx-Table_S5-Unnamed_52
Genes (150): TRADD MAPK3 DUSP4 NOD2 IKBKG MAPK13 ATF2 GSK3B MAP2K7 MAPK12 IL25 MMP13 IL13 TRAF4 MAPK6 CXCL8 TBK1 S100A7 PEDS1-UBE2V1 IL17C TRAF3IP2 PIK3CA CHUK CCL17 CCL20 NOD1 DUSP3 MAPKAPK3 MAPK7 TNIP2 PPP2CA IL17F MUC5B CEBPD IL17RE ELAVL1 CASP3 IL17D IL17RB RPS27A USP25 UBB IL17A RPS6KA2 TNFAIP3 MUC5AC RPS6KA1 UBC RELA CCL2 NFKBIA CSF2 MEF2A MMP3 PPP2R1B IL17B ANAPC5 DUSP7 AKT1 HSP90AB1 ATF1 MAPKAPK2 HSP90AA1 TRAF2 PPP2R1A CREB1 IFNG CCL7 MAP3K8 CXCL5 IL6 DUSP6 IL17RC TRAF3 IL1B MAP2K1 MAP2K3 DEFB4A IL17RA STAT3 IRAK2 IRAK1 HSP90B1 PPP2R5D MAPK9 CEBPB CSF3 PTGS2 CXCL6 TNF DEFB4B FOSL1 TAB1 TRAF5 FBXW11 TAB3 MAPK14 MMP1 IL17RD MAPK10 RIPK2 S100A9 CUL1 FADD IKBKE MEF2C MAPK1 MMP9 JUND MAP3K7 MAP2K6 MAPK4 MAP2K4 TRAF6 CCL11 ELK1 TAB2 S100A8 VRK3 IL5 JAK2 FOSB CXCL10 BTRC MAPK15 RPS6KA3 CXCL1 SKP1 UBA52 MAPK11 NFKB1 FOS RPS6KA5 JUN SRSF1 NFKBIB MAP3K14 S100A7A IKBKB IL4 LCN2 CASP8 MAPK8 SP1 UBE2V1 CXCL3 CXCL2 JAK1 PPP2CB UBE2N

Column: 13195_2025_1694_MOESM1_ESM.xlsx-Table_S4-Unnamed_16; 13195_2025_1694_MOESM1_ESM.xlsx-Table_S5-Unnamed_53
Genes (134): PRKAG2 EIF4EBP1 PPP2CA RAB2A EEF2K CD36 AKT3 RHEB TBC1D1 SLC2A4RG CAMKK2 PPP2R3B PPP2R3C ADIPOQ GYS2 PRKAA1 CREB5 STRADA AKT1 PRKACG IGF1R AKT1S1 SCD PPP2R5D MTOR CPT1C PFKFB2 ADIPOR2 FBP2 PCK2 PIK3CB SCD5 CREB3 PPP2R1B CPT1B CPT1A SREBF1 PIK3CG PPARGC1B CREB3L4 SLC2A4 PRKAB2 PFKFB3 PPARGC1A CFTR PRKACB INSR FOXO3 MLYCD FBP1 RPS6KB2 LIPE CDKN1A CRTC2 PIK3C3 CIDEA PLCB1 RAB10 PPP2R5C CREB3L2 PDPK1 SIRT1 PPP2R3A CREB3L1 ACACA PPP2R1A PFKFB1 PIK3R1 PPP2R2D ADIPOR1 PCK1 CCNA2 RAB14 PFKL STRADB TP53 IGF1 AKT2 PPP2R2B PPP2R2C RPS6KB1 CAMKK1 INS-IGF2 PPP2R5A RAB8A PIK3R2 INS ELAVL1 EEF2 TSC2 ULK1 ACACB RAB11B GYS1 LEP CAB39 CREB3L3 PFKM PRKAB1 PFKP PIK3R3 STK11 MAP3K7 G6PC3 IRS4 CAB39L LEPR FASN CCNB1 PRKAA2 PIK3CA FOXO1 PPP2CB G6PC2 ADRA1A PFKFB4 PPP2R5E IRS2 PPARG IRS1 RPTOR TSC1 HNF4A ADRA1B CCND1 PIK3CD CCNA1 CREB1 G6PC1 PRKAG1 HMGCR PPP2R2A PPP2R5B PRKAG3

Column: 13195_2025_1694_MOESM1_ESM.xlsx-Table_S4-Unnamed_17; 13195_2025_1694_MOESM1_ESM.xlsx-Table_S5-Unnamed_54
Genes (17): PAPSS2 PAPSS1 SCLY MARS2 CTH MTR SEPSECS KYAT3 INMT TXNRD3 SEPHS2 SEPHS1 PSTK MARS1 TXNRD2 TXNRD1 KYAT1

Column: 13195_2025_1694_MOESM1_ESM.xlsx-Table_S4-Unnamed_18; 13195_2025_1694_MOESM1_ESM.xlsx-Table_S5-Unnamed_55
Genes (65): FDFT1 PRNP GCLM FTH1 MAP1LC3B SLC11A2 NOX1 SLC3A2 TF TFRC MAP1LC3A AIFM2 CYBB IREB2 CISD1 FTMT GCH1 LPCAT3 VDAC2 NOX4 ATG5 DPP4 SAT1 CHMP6 ACSL1 MAP1LC3C FTL ALOX15 GSS TXNRD1 COQ2 SLC1A5 SLC39A8 SLC38A1 CP PCBP1 ACSL5 HMGCR PCBP2 GCLC STEAP3 SLC40A1 TP53 NCOA4 GPX4 SLC7A11 ATG7 POR AKR1C2 VDAC3 SLC39A14 HSPB1 BACH1 CBS ACSL6 AKR1C1 ACSL4 CHMP5 SAT2 CTH PHKG2 AKR1C3 HMOX1 ACSL3 MAP1LC3B2

Column: 13195_2025_1694_MOESM1_ESM.xlsx-Table_S4-Unnamed_19; 13195_2025_1694_MOESM1_ESM.xlsx-Table_S5-Unnamed_56
Genes (165): PRKCG WNT3 FZD3 WNT4 SLC3A2 LRP5 HRAS LAMTOR4 SEH1L ATP6V1E1 RPS6KA1 WNT6 EEF2K TNFRSF1A TSC1 PRKAG3 WNT10B DVL1 TBC1D7 FZD1 CLIP1 FZD4 RRAGB MTOR YWHAB ATP6V1C2 DVL3 PIK3R1 PIK3R2 WNT8A PRR5 AKT1 CHUK FNIP2 ATP6V1G3 TELO2 RPS6KA2 DEPTOR MAPK1 PRKCA BRAF RNF152 MAP2K2 ATP6V1A LPIN2 EIF4E2 WNT3A MAP2K1 FZD10 WNT5B FZD9 INSR WNT7B PPM1A NPRL3 RRAGA EIF4B ULK2 ATP6V1D DEPDC5 IKBKB FZD8 PTEN ATP6V1F ATP6V1E2 LAMTOR2 AKT3 WNT9A STRADB AKT2 RPS6KB2 RPS6KB1 PRKAA2 FKBP1A DVL2 CAB39 LPIN3 ATP6V1H RHOA IRS1 RPS6KA3 PRKAG1 WNT16 LAMTOR5 SKP2 WNT7A ATP6V1B1 MIOS SGK1 ATP6V1G2 LAMTOR3 RPTOR NRAS TSC2 AKT1S1 PDPK1 WNT9B ATP6V1B2 FLCN PIK3CD FZD2 DDIT4 NPRL2 RPS6KA6 KRAS PRKCB CAB39L TNF WNT2 SEC13 ATP6V1C1 PRKAB1 SOS2 LAMTOR1 RRAGD PIK3R3 TTI1 RHEB WNT11 FZD6 SOS1 PRKAB2 MAPKAP1 GSK3B PIK3CA EIF4E STK11 GRB10 LPIN1 RICTOR FZD7 SLC7A5 WDR59 MLST8 WDR24 RAF1 PRR5L IGF1 LRP6 STRADA PIK3CB WNT8B IGF1R PRKAG2 EIF4EBP1 WNT10A MAPK3 FNIP1 ULK1 SESN2 CASTOR1 EIF4G1 SLC38A9 GRB2 EIF4E1B FZD5 WNT5A RRAGC CASTOR2 RPS6 WNT1 PRKAA1 WNT2B ATP6V1G1 INS
